Paper: PMC11817253
Gene lists read by software from the paper's tables and supplementary files (Rummagene). Names were converted to human gene symbols, whatever the organism studied; row order is not kept.

Column: cancers-17-00529.nxml-Table_2-Transcriptional_Factor
Genes (6): SNAI1, SNAI2, TWIST1, TWIST2, ZEB1, ZEB2
